Gene lists read by software from the paper's tables and supplementary files (Rummagene). Names were converted to human gene symbols, whatever the organism studied; row order is not kept.

Genes (16): FAU, RPS13, RPS15, RPS16, RPS17, RPS18, RPS19, RPS20, RPS21, RPS23, RPS24, RPS25, RPS26, RPS27, RPS28, RPS29
Column: Table1.docx-0-ID; Table2.docx-0-ID

Paper: PMC13809439
